Paper: PMC5259794
Source: Rummagene, which extracts columns of genes from supplementary tables. Genes are given as human symbols even where the study used another organism, and not in the table's order.

Column: srep04482-s4.xls-Lung_Ca-Gene_refGene
Caption: Supplementary InformationSupplementary_Dataset_3
Genes (2355): ZNF423, CSF2RA, SMAD3, MED15, RUBCN, NALCN, PTPN11, DYRK3, CACNA1A, TAS2R41, RGPD3, WIPF1, OSBPL3, NPPA, ARHGEF2, TMEM145, HOXA1, ZNF549, CDH20, TRIM48, ITPRID1, VPS41, SLC17A8, RCN3, OR5F1, ATRN, OR10W1, PDE2A, GPBP1L1, PTPRH, LHX2, PIK3R4, NSUN3, ACD, NNT, FAM241B, ARHGEF26, RC3H1, ZNF626, USP6, GDPD2, FREM2, SMARCC2, ZNF91, PLEKHB2, CD300C, CHD6, PRUNE2, LHFPL3, ANKRD34B, MAP3K5, KRTAP19-7, NPHS1, FCER1A, OR13G1, NOX3, EPPK1, OR1C1, GYS2, RAG1, EYS, RBP3, PLXNA1, LILRB5, CYP2C18, WRAP53, SLC12A7, WDFY3, PKD2L1, MYH7, KRTAP5-5, DLK1, SRI, OR10K2, PAPPA, PTGER3, CUBN, CDH19, MOXD1, ZFP64, ARSL, NRXN3, OR52N1, MAP3K13, PCDHGC5, DEPDC1, CBL, SLC35B3, RAD21, AP1B1, HACE1, ADAMTSL3, CDH10, WASHC4, ASH1L, AQP9, KIT, CDH8, EPB41L2, PRF1, NR2F6, HOXA5, RAD50, PKHD1L1, USP29, EPRS1, TMTC1, SPATA31D1, PLXNB2, ITGB1BP2, KCNA1, OR4P4, KCNG1, NFASC, RNF139, DMXL1, TRPM3, FGD6, MASP1, ZDHHC7, DDX3X, MTR, SULT2B1, GABRQ, KRT4, PPEF2, ASIC2, CPD, MUC17, DGKI, ANKRD26, KIAA1328, OR8S1, OR2F1, DDR1, WDR1, GIP, ENTPD1, KMT2D, SIRPB2, ABCA6, GPR156, NBAS, ACTR5, ABCA12, EGLN1, UGDH, C6, ZNF611, NOTCH4, OR10G2, NAA11, TPSD1, PRRG4, NFYA, SCG5, DARS1, EXOC6B, ATG10, TIGD4, GPHB5, RTL1, FGD5, NLRP1, GATA4, SETD2, VARS1, PCDHGA1, ZNF844, MAD1L1, AGO3, ABT1, KCNJ2, HRH2, HSBP1, ATP2B3, P2RX1, TDRD7, AEBP1, ARHGEF15, FSD1, NGFR, OXA1L, EVPL, GARIN3, FGA, BTRC, U2AF1L4, YY2, OR51A2, BTBD1, SLC39A12, TTC4, OR14I1, GSDME, ETAA1, DUOX2, OR2H1, HEATR5A, FBXO21, ZNF831, CEP68, LCT, SPP2, CPO, TRIM67, SND1, GGA3, CXCL3, SKOR1, TAAR1, MYPN, TNKS2, PHACTR2, SYNPO2, WFS1, SLC12A3, TNFRSF19, LRRTM1, MYH1, PCDHGA5, ELFN2, PBRM1, ALPK2, TTLL2, INPPL1, LAMB4, CRKL, DNAH7, VWF, PKHD1, TMEM132A, COL7A1, PNLIPRP1, SNX33, CPXCR1, DDX60L, DPP6, POTEG, FHL5, EPHA2, ZFP82, SPATA31A6, ADAM2, SERPINE1, KIF13A, MICB, DRD3, KEL, CCT8L2, TTBK2, LBH, PARD3, ARHGAP36, ADGRG4, REM1, ZMIZ2, ZPLD1, MFRP, PARP4, RPAP2, THEMIS, TBC1D13, USPL1, LARS1, PCDH10, ZNF804A, STAM, XIRP2, GLI2, PCLO, MAGEE1, MPRIP, KIR3DL2, F5, NOBOX, CPA1, TMEM132D, TSGA10, CABP4, RAB20, SCAI, PALMD, STX1B, GIMAP2, PARP1, ANGPT4, ROCK1, SNRPN, RHOJ, AHNAK, CAMKV, C1orf122, ENOX1, SIGLEC7, OBSCN, ZNF716, OR7E24, LRP2, EBF3, KHDC3L, CNNM1, PTK2B, H2BC12, SUN2, KRTAP20-1, COL4A5, CLCA4, ZNF32, HECTD1, MIER2, SEL1L3, CPEB4, GRK6, MTMR11, MLLT10, DIAPH2, TRIM51, MYC, CEP72, OR6V1, PPFIA1, PCDHB6, FGFR1OP2, TEX47, IPO11, ABL1, SMARCA4, FBLN5, TBK1, TRIM60, CHDH, ADAM30, ELMO1, LTBP2, GALNT14, MYOF, PLCH1, ZNF10, IGHMBP2, NSUN2, AK1, ZNF236, CTNND2, ZNF679, RHBDL3, UNK, H2AC15, NLRP8, KCNT1, SULT1C2, CACNA2D1, SIM2, ARID1A, TAF5, RXFP3, RALYL, SNIP1, TRIM44, GBE1, EN1, GPC3, PCDH18, TEX44, CAMSAP1, COL6A6, RAET1G, AFF2, NCOA2, KCNJ3, PCDH15, SPATA46, OR51L1, PLBD1, DHTKD1, NLRP9, GOSR1, CNTN5, IMPG2, PNMA3, SELP, DEFB113, LTF, ACACB, ARMC12, HSPA13, SLC10A5, UBN2, CAMTA1, ERMN, DSG1, FCRL3, GLYR1, PDZD8, SHANK2, UBN1, OR52N5, CCDC124, OR10G9, NLRP11, ACVR1C, CAGE1, ADGRG7, ARHGEF11, WWC2, POTEF, ASIC4, GCNT3, TCEAL2, KCNQ2, CYP2F1, SIRPA, ITK, LILRB4, GSTM5, SELENOI, GARIN1B, RAB3GAP2, DPP4, ATP6V1C2, COL22A1, KREMEN1, SPDYE6, PER1, OR9A4, NMRAL1, GRIK1, KRT83, MAPKBP1, CARD11, H1-2, GABRR2, OR2AK2, NCAPG2, MROH9, NCK2, MYO3A, SNTB1, OVCH1, PLS1, TSBP1, ROR2, FAT3, PDE4DIP, ODF2, CNTNAP5, ST8SIA5, PAPPA2, TBC1D8B, RANBP17, UNC80, SPECC1L, PDE8B, SLCO5A1, MYLIP, CPT1C, SETD5, CREB3L3, SLC12A8, SEMA6C, UNC5C, COG3, UQCRC2, ELN, LPAR1, CDC42EP3, OR2A14, PNCK, KIF2B, AXIN2, KALRN, PPP1R12B, TRPM5, ADCY2, EDARADD, ADGRB1, DOP1B, APCS, SREBF2, RAP1GAP2, COL1A1, STAG3, PRODH2, POU5F1B, SLC26A3, NLGN3, FAT1, BICD2, ANO3, ZDHHC18, ARSB, MMRN1, ROBO1, TAB3, POGZ, MYH14, TDRD6, ERBB2, PDP1, IL16, HOXD10, ELF3, SIGLEC1, ROS1, DLX5, SGSM1, MN1, GIN1, SPTBN4, MYCBP2, EOLA1, PBX4, OR10G8, IQCE, NOTCH2, BPIFC, VN1R4, OR4A16, DLX1, HLA-DQA2, ROBO3, CORO6, PIK3C2G, CHD3, ENOSF1, PHC2, ALG1, METTL23, PML, KIF13B, KCNH2, MROH2B, PTDSS1, ZNF510, CFAP52, ODAD1, TREML4, NEUROD1, MBNL2, SANBR, ABCA5, DBF4B, CEP164, OR2V2, BLZF1, CERS4, CDC40, KCNIP4, BBOX1, ASXL3, NPAS2, NAP1L3, STXBP1, KCNA3, GATC, ESCO1, ANKRD11, GTF2A1, VAV3, ZNF697, CAPN5, BROX, COQ8A, MRGPRX1, DCSTAMP, SLC25A10, TPX2, CXXC1, TAS2R43, KIFAP3, JAKMIP3, MPO, LINGO1, CAD, KDM2B, UMPS, TIMM17A, MYH13, FKBP7, HLTF, KPNA6, KIAA1210, OR4C6, SF3B1, KIF6, FADS1, KLHL14, PLCB3, RHAG, NLRP13, KRTAP21-2, STMN4, KNDC1, PAX4, TMEM87A, RAD51AP1, SLC8A1, HEPH, GRIN3A, IRAK3, NR1H4, SUPT20HL1, PCDH7, PRMT2, HEATR5B, TMPRSS15, PTK7, DBX2, SLC5A11, SIGLEC5, MACF1, SLC36A3, ATP10A, SPATS1, CCDC178, OR5AP2, SLC12A2, STPG4, SERPINA12, CD93, BACH2, SLC39A6, NCKAP5, KCNV2, NCKAP1L, MICU2, GZMH, TFRC, MAGEA6, UNC13A, GIMAP1, GUCY1A2, NXPE4, PSG1, OR10A3, GASK1B, GRID2, C9orf78, GJA8, HDGF, COL4A6, PRSS2, RBFOX2, SLITRK4, STYK1, OR8H3, IGF2R, REG3G, CHGA, MEF2D, NTM, CFAP53, MUC16, HIC2, PLXNA3, CDKL1, PAFAH2, OR4K14, SFXN5, H4C13, ZBTB34, DIP2B, AMPD1, DSP, PLXNC1, CAPZA2, PPP1R15B, ACSM4, CES5A, ABCG8, C1QTNF9, ESPN, CIAO1, OLFML2B, SENP2, RBM47, MTG1, RAPGEF2, LMBR1, ZBTB14, TBC1D31, IPO4, ZFC3H1, GNA13, IFT88, HARBI1, TLL2, SNX19, MGMT, LRRIQ1, LRIT1, RASGRF2, ULK1, SENP7, TCOF1, RCHY1, CYP4F3, GHRHR, ABHD12B, CNGA4, ZC3H13, LYST, KRT2, DIDO1, ZBTB21, PDIA4, STAG1, SPTBN2, STK10, FXR1, GBP3, MEFV, C4orf17, SULT1A1, CLEC14A, ZNF320, CYP26C1, PDPR, SLC9C2, CUTC, CLEC16A, SLFN11, JADE1, NFXL1, FAP, CD163L1, TLR8, CLEC2D, SLC7A6OS, LY6H, AARS1, CDC42BPA, CNPY4, C1GALT1C1, SCN9A, SLC35G5, OR13H1, NF1, ADPRH, MAP6, RNF25, RUFY4, LIN54, GPR37, VASH2, RALGPS1, ASIC3, MCOLN1, IRGQ, PDE3A, PFKFB4, GYPC, NCOA5, FRZB, SPAG16, CSGALNACT2, OPA1, ZNF350, MSX2, SLC26A7, CDK12, EED, GABRP, ADAMDEC1, XPA, NBEAL1, MIEF1, OR6B2, OR5M9, IL6R, DDI1, SACK1G, CCNE1, PTGIR, PLD4, PTPDC1, SLAMF7, TUT1, HRC, BMP10, ABCG5, SELPLG, TGM6, TM6SF2, CUX2, LIG1, FOXRED2, OR4D1, VPS36, DLAT, SEMA6D, TMC5, PCDH20, PRKAR1A, KRT33A, C7orf25, TRPS1, RUNDC1, SMG1, OR5D18, ETV3L, PGLYRP1, ADAM29, SVIL, ARMCX2, GRID1, RGS4, DNMT1, VWA8, SERPINB3, LIM2, EPHX1, PTPRZ1, GCNT1, PLPPR2, ARHGAP6, PHYKPL, CATSPERT, OR4A47, NLRP3, ZNF229, OR5M11, CCIN, CD200, AMDHD1, CELA2A, FURIN, NXPH2, ZNF804B, NUP98, GUCY2C, TAS2R16, DNAI3, NDST4, TOPORS, ALOX5, OR2Y1, OR1J2, MRPL21, BRD4, ALMS1, METAP2, ZNF431, TRIM43, ZYG11B, MEIOC, TLK2, CNTNAP4, PEPD, PDCD1, PEX5L, ZBTB6, NOTCH1, ZNF836, SLITRK1, TMEM68, DBF4, PROS1, BCAS1, WNT10A, IARS2, STX12, POTEE, EDIL3, XPO5, SEC24D, GAB1, MTARC2, ATP8A2, POM121L12, AMER2, GRM6, CCNE2, AMFR, CD84, CHAT, OR4K15, OR4F6, NCOA1, TGM3, ABCC1, UBXN11, OR5T1, KDR, LRP1, OR2T10, GRIK3, CSNK2A3, A4GNT, TANC2, MLH3, ITGA2B, TRIM5, KCNMA1, RNF31, OR1A2, NUDT11, CDH3, BLTP2, DOCK2, NDUFAF5, RUMY2, BPI, LSM14B, PLEKHS1, PHYHIPL, METTL2A, PCDHB8, NPRL2, NPSR1, DNASE2, REG1A, BMPER, LARGE1, SH2D4B, OR10T2, LRRC37A2, GZMB, DNAH10, LPA, LAD1, FLG, HECW1, WBP2, CACHD1, CHRM2, PCNX2, PUS7, CD1C, DEF8, OR6M1, GPR52, FSCB, GPR141, PADI2, PSD4, IDH3G, COL4A1, SLC25A37, TP53, SSH1, PRDM15, CCDC33, MGME1, UTRN, DSPP, TMEM143, EFHD1, AVPR1A, DEPDC7, NRXN2, FANCG, HAGHL, GJA10, GSKIP, CASS4, FAM234B, ASB4, LRRC7, BLTP1, OR1L8, DCAF12L2, POMK, SLCO4A1, ARFGEF1, GRM3, BRINP1, ZNF41, BRD10, TAS2R9, HTT, SIGIRR, DYNC2H1, AP3B2, SPRR2B, ZEB2, C5orf34, GAS1, BACH1, SRGAP1, TSHZ1, SIGLEC8, CA10, FASN, DENND2A, SCN1A, OR8B2, PCDHGA12, BMP3, KANK4, GPR135, FPR2, SEMA6A, FGB, KCNN4, BARX2, KCND2, SSTR5, WNK2, KDM2A, QPRT, GALNT7, TECPR1, NTRK1, CPXM1, HNRNPCL2, SP2, KAT7, REXO1, SMC6, PLK4, PGAP6, CDH17, NPAS4, WDR90, FLNC, CCDC91, MGAT1, MXRA5, ZIM3, OR4C13, SERPINB4, OSR2, CSMD2, PCNT, COL5A1, ADRM1, CELSR3, PCDHA9, XKR4, AASDHPPT, RAB4B, MOV10, CDYL2, SIGLEC10, LAMC1, SYT1, ANK2, ABCB1, ERO1B, ZNF524, INTS4, PAEP, RTL8C, KRT6B, NUP155, DZIP1L, PCDHA2, YTHDC1, ASCC2, LILRB1, POLM, RANGAP1, MAGEA1, CCDC28A, TMEM106A, PCDHB11, TYRP1, ZNF835, TNN, OR10X1, CACNA1I, OR8K1, PLB1, ATAD2B, ASPM, DIO2, MYT1L, PCSK2, MYBL2, TEPSIN, BOD1L1, GSC, HCRTR2, ADGRG2, BRINP3, ATG2A, RB1CC1, KLHL1, PTPRD, TENM1, PITPNC1, NRXN1, PYGB, DGKK, KLHL4, BLM, TXLNB, DST, MFSD6L, OR10A7, COL3A1, LILRA2, C3, INPP4B, MAP3K4, DMP1, GALNT16, SERPINB10, KIF1B, SRCAP, C19orf73, CIMIP2A, PHACTR4, ADAM33, TG, ZNF30, KCNH3, TGFBR1, ZNF75D, LNX2, OR11L1, PRKD2, KCNT2, MEGF8, LRP4, GPLD1, DNAJC22, UBXN10, OR4C12, SHROOM4, OR51F1, PANK2, PRSS38, CREBBP, RIMS1, OR8K3, VANGL2, ZC3H15, KCNU1, GCM2, CBX6, CCDC62, ZNF257, MYO1D, ABCF1, STK3, LAMA4, RASA2, ASTN1, DLG4, TLN2, RELN, PCDHB3, SNRNP200, ST6GALNAC3, FEZ1, CA4, MVP, GNAQ, SNTG2, ZNF638, RAPGEF5, FLT3, PSTPIP2, MAN1A1, FBN1, HGD, SCN4A, B3GAT2, OASL, TPTE, SUOX, RPTOR, PIWIL1, STK25, OBSL1, RPS6KB1, OR5L2, PAPOLB, SERPINA10, SLC6A19, GZMA, SMC4, TMPRSS4, RAB35, LTBP1, ZNF345, HEXIM2, SLC32A1, TRPC5, GLIS1, SPTLC3, AHCTF1, FANCC, OLFM1, NEUROG1, NRCAM, SLC27A2, SIGLEC12, RANBP3L, TBX18, DDX11, TUBA1C, TUBAL3, CLDN25, PCDHA12, HTR2A, PTAFR, PIWIL2, APOB, PREX2, TRIM15, FAM168A, PIGG, LGALS14, DISP3, TMEM26, OPCML, GOLGA8B, SI, MAGEC1, ACSF3, ZP2, PAPOLA, ZDHHC9, OR8J3, SPRY2, PCDHGB5, HIVEP1, HCN1, THOC1, DSG3, WWC1, SEMA4D, GC, POLG, NPFFR2, RALGAPA2, PRKG2, HELZ, SMOC1, TCP1, HIVEP3, FNDC1, LGALS13, PTPN21, ZMYM3, GCKR, SSC4D, SPTY2D1, ARRB2, KAZN, KRTAP13-3, MED12, NOP14, KCNB2, TPST1, ZNF713, RECQL4, HEATR6, PPP1R16B, SLAMF1, SIRT3, LRRC17, HPN, DMD, PCDHGB2, ZBP1, TRPM7, CYP24A1, SLC7A1, CDHR3, RXRA, COL24A1, TENM4, SLC30A9, OR8I2, HNRNPA3, TADA2A, PKP1, FER1L6, DMRT3, SCML1, IDH1, LONP1, OTOF, PRDM1, SON, PAK5, LIX1, PTPRT, ACTC1, POSTN, ANGPT1, ZNF185, MC3R, ANKS1B, TFAP2D, TST, TRPM8, MAP4, DRAM1, ADAMTS5, FBH1, VPS18, XRCC6, ANK3, KMT2A, SOX13, YES1, ZAN, TMEM100, MSC, PSG3, OR6C65, COL6A3, CA5A, SEMA5A, ANXA2, PCDH11X, CTU2, CYBB, CHST1, PRSS27, DNAJC2, KIF20B, BRINP2, RASAL2, ADCY5, TYMP, TSGA13, FAT2, IDI1, ESPL1, MED24, DNM3, ATAD3C, DPY19L2, PSG8, PRPF8, CADM3, TBC1D12, PSMC6, TLR4, PCDHGA2, B4GALT3, VPS13A, KIAA0319L, COBL, SLITRK2, HRNR, SH3TC1, SELENOF, PPP1R9B, PIP5K1A, SLC4A3, CDCA2, PFAS, NRAP, KIRREL1, DCAF13, CDC7, CXorf66, OR7D4, TEKT1, ATP6V0A1, USP36, IGSF3, MYH2, CCER1, DENND2B, CX3CR1, CRB2, MAP2K3, OR10A4, SHC2, CCNJL, ACTA1, TAL2, KRTAP21-1, MPP2, ZBTB33, ZNF248, FBXL3, FDXR, CASP5, TRIM10, ZHX1, SCN10A, LDHD, ZNF117, PMM1, SYNGR1, SLC25A24, ERMARD, ATG2B, PRDM9, PIAS1, CDK13, ZSCAN10, UMOD, FRMD7, DPEP2, TMC8, HCCS, BICC1, QSOX1, MTREX, MYH11, ZNF451, GPR55, OR2B6, RALGDS, ACTR1A, PCK1, C11orf42, POLR2K, F9, KRTAP4-9, DIAPH3, CREB3L2, DCAF5, CCDC102B, GLRA3, PCSK1, GRM7, SLC9B1, NGEF, SH2D2A, ARID4A, LAMA2, SF3B4, PDZRN3, FAM135B, SNTG1, PRDM14, DCC, SCN2A, TNRC6C, ABCB11, CRNKL1, OR5A1, ZNF418, SYN1, IL12RB1, ABCA2, MIMS1, OR4Q3, WRN, ZNF461, USP34, PLCL1, CCR9, APP, RPL7, PCDHB9, OR2B11, HOXD13, MARF1, ZFAT, ARID1B, KBTBD7, PNLIPRP2, ENPP2, UGT3A1, TIPARP, KIF16B, RAD17, DYNLT3, CPLANE1, CNTFR, RAD18, PLPPR4, C18orf21, SLCO2B1, TASP1, KRTAP5-10, GATAD2A, ZDBF2, LRRC34, LRRN3, SYNE1, OLFM4, SEPTIN9, ELP2, MARCHF11, LDB3, SLITRK5, TFDP2, EMC2, QSER1, KNTC1, ZCWPW1, NETO1, IFNA8, KCNN3, ACTR1B, CYTH4, STXBP4, GMCL1, ST18, TLR5, CDX1, HTR5A, EID2, LAMA3, EPHB1, SEPTIN14, RTN4RL2, TTC3, TRIOBP, NXPE1, ASB15, FASTKD4, DNAH3, RBPMS, FAM124A, UBR1, CTNNBL1, TGM1, REG1B, UPF1, MCF2L2, EIF2B5, CD163, SNX14, PLEKHF1, NLRP7, SH2D4A, OR2L13, CLDN16, TMEM219, EAPP, FZD4, RFX4, MYOCD, PNMA5, COL11A1, EFCAB6, PREX1, AGO1, HAMP, CAPN9, CALCR, PPM1L, ITIH2, SCLT1, OR4N4, ZNF605, NUDCD1, GRIA4, LRRTM4, ZNRF3, DACH1, DMRTA2, FBXO46, PARVG, GPR12, UTP4, POM121, NCAM1, RGS12, EXOC8, NIM1K, HRG, ZFHX4, OR6K2, LEF1, CCDC180, CYP2E1, FAM47A, GPR158, GABRG2, USP15, PTPRR, PBX1, HTR3E, YME1L1, TIGD7, ZNF442, FZD2, EPHB3, PODNL1, CHRNA4, DSCAML1, GPATCH2, SPAG17, EFHB, RHBDF2, HEXA, IRS4, ZNRF4, PSMB3, SALL2, SIRT1, PTPRO, DGKE, GRIK4, MS4A1, NR1H3, F10, AGMO, MGAM, HCK, CTNNA3, PHF14, RAB25, TNS2, DDX27, KHK, ARMH4, CHCHD7, HMGCLL1, THNSL1, PGLYRP2, ZNF827, TET1, OR2T1, F13A1, OR1B1, KIF18A, DPY19L4, STAB2, GREB1, ZPBP, RNF40, ZNF862, PLXNA4, MAGEB1, HHIPL2, CNKSR2, EXOC5, PITRM1, KRT79, TRPM6, CEP128, TRPV6, AHNAK2, OR14A16, ZFYVE26, UGT2B10, MYRIP, FAT4, GABRA2, ALOX12, GPRASP1, PAX5, ZNF479, RNF123, ABCA4, SNRPA, COL14A1, ZFR, HNRNPH2, PREP, ANKFN1, NEB, OR1N2, CFAP47, CCDC13, ERO1A, CYP11B1, OTUD6A, OR1L4, CLEC6A, NUCB2, EPHA7, STK40, FBXO16, PKD1L1, CYB561D1, SEC14L2, WNT7A, PHF8, PLCB1, GPATCH3, CHD7, USP44, MAML1, TBX15, ADAMTS18, OLAH, SBF2, CD5L, CORIN, MGAT5, POLE, ABCA8, MTHFR, TLR1, SLAMF8, HMX2, ZFP36L1, HEPHL1, KCNC2, ACOX2, SLC25A40, GORAB, GYG1, NTF3, MKX, KRTAP10-5, PHACTR3, GUF1, ABCB4, STK39, RABGAP1L, PLCB4, CEBPZ, NR4A1, BTNL9, AMER1, OR5H15, SLC4A8, BMP15, PLEKHA1, CCR5, DUSP26, PTPRC, TRIP11, TMEM132B, DAB2IP, ZFR2, UGT2B11, CEP43, NLRC4, TMEM200A, DSC2, OR10Z1, TDRD5, SH3TC2, CMYA5, DPF3, CRADD, CD164L2, SPON1, PRPSAP2, STAT6, ABCC12, CRP, TNR, HNRNPR, CNBD1, PHACTR1, DMRT2, HYDIN, POLR3C, ZKSCAN2, ZNF283, TENT5D, CACNA1B, PAPSS1, OR52R1, ZC3H7B, SCARF1, RIMS2, PCDHGB1, OR5J2, MAP2K1, PRPF6, SERPINB1, TAF3, SLC26A11, H2BC18, HERC2, MTMR4, UNC5D, DNAI4, OR51A4, PRDX5, HOXA10, DDX56, NCAM2, SMG7, CELSR2, C6orf118, RAB6C, DACH2, LRP1B, HDAC4, NKG7, EPS8L1, RADX, KMT2C, RASA1, NR6A1, NFYC, EGFLAM, PCDH19, ITGAM, CHRNA1, CPED1, KBTBD6, PWWP3B, CEP350, GBF1, SCO1, APEX1, CTR9, ROBO4, ZSWIM3, USB1, PROM2, PKP2, BASP1, TECTA, EGFR, TRIM55, NAT10, UNC13B, NELL1, THOP1, BBS1, SLITRK3, EIF2AK3, SERPINA7, CASK, KRT6C, ACTB, PCDHB16, ACTRT1, LRRK2, PCDHGB6, EXO1, YTHDF1, GRM5, TFDP1, OR4L1, OR4X2, ADAMTS16, NLGN1, CPS1, TM9SF4, NLGN4Y, COL5A2, ACSM2A, ATM, FAM193A, NCAN, PRLR, PPP4R3A, HDC, MBTPS1, BOK, MICALL1, ACAP2, FES, CDH23, DIP2A, H2BC11, PHIP, TBL1X, DYNC1H1, TRPV5, CNGA3, SOX30, CHRNB3, CACNA1E, PSMD2, PXDNL, KIF1A, USP32, ADAMTS12, BDP1, EPHA3, MSH4, MUTYH, ARFGEF2, TENM3, FBXO31, HTR3B, CDH4, GRB14, GAS2L2, DTNA, MOB3A, DCHS2, PTPN22, LIG3, NHSL2, KCNK13, GPA33, TACC2, SPATA31C1, SERINC2, BCL9L, IRAG2, BCAN, GLYAT, TCF4, KCNK3, RPS20, ZNF727, SLC35F3, CDH1, OR51Q1, ATP5F1C, FCHSD2, FREM1, PROX1, CHSY3, KCNE1, CCDC85A, RXRG, P2RY8, METTL13, CSRNP3, GPR27, ANKRD27, ETHE1, NPPB, OR4K17, HCN4, HOXA3, TNRC18, KLHL42, GAL3ST4, AOAH, TBC1D5, REDIC1, VWA7, PLEKHG5, ECE2, MEGF10, DISC1, TESMIN, CENPF, GRIN1, WDR13, PLOD2, NOL6, PTPN14, OVCH2, HTR2C, MTUS2, NLRP2, LETM2, WRAP73, AFDN, PPM1F, LILRA4, USP31, DPYD, PDHA2, FCRLB, HABP2, PHLDB2, TTC14, TGM4, ST6GALNAC6, NES, EVC, SLC41A1, ARHGEF18, CEACAM20, SIGLEC6, STC2, PSG7, SMO, ADGRL3, DBNL, AMY2B, GPX2, ZNF77, DYTN, SPINK5, SDK1, SPAG6, ABCA7, OR2T2, TUBA1A, IL1R2, PCDHB2, GRM8, TXNDC11, GAB4, ZNF761, AGBL1, PCDH11Y, PCNX1, ELAPOR2, KCNA4, BCL10, SH2D3C, ZNF585A, DIRAS3, ARHGAP29, STIM1, ZSWIM8, CACNA1H, AASS, MAP10, RNF213, LRRC49, SAMD7, MEIS3, CNGA2, KIAA1549L, CDHR2, KDM4E, IQGAP2, TRIM9, H2AC20, ITGA1, TMEM179, CEP192, GLI3, MYO3B, PRR30, ADCY8, PARL, ARHGAP20, B4GALNT1, RNF144A, CNTN2, POU2AF2, E2F4, DOLK, LYAR, TIMD4, USP13, KCNK9, THRB, RIF1, CEACAM18, WDR7, HEG1, SENP5, DBH, FRMD4A, SRP54, MMP2, PDE7B, PGR, ITGAX, LCP1, FZD10, NUP133, MUC5B, EML5, TAF1L, JCAD, KCTD11, RAD23B, PHF2, LRRC55, CEP70, DDI2, SPEG, ARMC2, PDYN, MAP4K1, OR13F1, CYP4F22, SYAP1, LAX1, THSD7B, PMCH, LMX1A, SIPA1L2, EPB41L3, CAPN15, CSMD1, LRRC4C, TTN, SGPP2, DPPA3, C1QL1, TBX5, OAS2, TRDN, RPGRIP1, SCN11A, ERICH3, OLR1, CLNK, CST2, ZNF460, ALG10, SMARCA2, PLXNA2, WDFY1, SMC5, CHST15, BSN, KCNK12, LRSAM1, ULK4, CNTN3, GPR4, ZC3H14, MMP16, OR5M10, NBEA, ZNF521, CUX1, MROH8, UNC5B, COL4A4, ARAP2, SPATC1, NDST1, OR4A5, DPP10, SCGN, MAPK3, KCNV1, EFCAB13, ST8SIA4, ZNF74, MYH8, DNAJC14, TTBK1, TM9SF1, SLC16A14, RPS4Y2, ITGA5, ADCY9, SLC71A1, GHR, TOPBP1, MEN1, WDR64, CFAP44, MAMSTR, KCNJ13, RUNX1T1, PPP1R13L, GNL1, SPAG9, ITIH1, SIPA1, HMCN1, JAZF1, NANOG, LRFN5, OR2AT4, AGTRAP, BAIAP2, USH2A, SALL1, SLC10A4, TAF2, HGF, NID2, VWA5A, ATP8B4, BHMT2, ETV6, CCNL1, TARS3, MAPK8, UFC1, SGCD, ATF7IP, KRTAP10-11, CDH2, COL15A1, SUPT3H, ZNF224, OR4K5, CLVS1, TIAM1, SNAP91, MRPS15, SLC38A4, RBM33, N4BP3, FBXO43, OR4K1, GABPB1, SLC6A15, MYO15A, DOP1A, OR1L3, SEZ6L, GABRA3, INO80D, SLC9A9, ACTL8, VPS13B, ACP7, COL12A1, TEX26, FLNA, ABCA13, PUM1, TEKT5, OR4N2, SPATA6, EFTUD2, ZNF644, ZNF264, SEMA3E, KRTAP15-1, PGAP4, SPRY3, SH3BP4, HCFC1, IGDCC3, PCDHGA3, OR8B3, SUGCT, TTLL11, GGA2, MB21D2, RP1L1, NISCH, DNAH5, ATP12A, BTD, MAP1B, EIF4ENIF1, KPRP, RYR2, SNRNP40, SPATA17, LMO7, MAP3K6, PLSCR5, F8, SLC6A11, ACTL6A, MTM1, POLD1, GABRA6, RBL2, MCM8, NTNG2, SLC24A5, JAK2, TEX15, ZNF208, KRTDAP, GPI, SIRPB1, MAMDC4, TBX3, MAPT, KIAA1755, RPP40, SIPA1L3, LGR6, COL19A1, PLCH2, ZBTB49, VPS13D, PCDHA1, HS3ST2, PPP1CA, TFG, PRAMEF4, HDLBP, NUP153, DNAH11, SAMD9L, RSPO1, DCX, AFF1, DCAF4L2, RIN2, CSMD3, TRIM24, GOLGA6C, TUBA3D, GPR139, EIF4G1, OR6N1, OPRK1, MEX3D, LUZP1, EPHX4, MCOLN3, SP8, UACA, MTCL1, FBN2, RTL9, GALR1, MDN1, TMA16, MYO18B, NPAP1, MAP3K1, NUP214, GPR85, OR52L1, PSMD5, ARHGEF6, ZNF37A, LOX, PELI3, KLHL20, IFNA2, NAV3, SPATA31E1, TICRR, TJP1, ARHGEF3, GABRB1, BAHCC1, PSMC3, ARHGAP15, LPIN1, ADAMTS19, UGT8, GARIN2, LAMB1, CD2AP, KRT9, SUPT16H, LRP5, RPS23, FBXL14, LAMC2, NELL2, SDCBP2, CRMP1, CLEC11A, HPGD, PCDHGA4, RPL10L, FOXP2, PCDH1, OR11G2, KPNB1, PPP1R3A, TINAG, FFAR3, THOC2, MAP3K15, FGFR4, MS4A6E, STAT2, FLG2, NINL, PSG4, CARD14, TRRAP, NPY, AFAP1, NTRK2, PAX9, MPIG6B, IGSF1, DOCK1, FBXL7, SPTA1, PRPF40A, BCHE, ZNF90, CHGB, GSDMC, ZFP14, NCSTN, LRRC66, DEPDC1B, WDR53, CTNNA2, ID3, GNB1, ATG9A, NELFA, SPEF2

Column: srep04482-s4.xls-GBM_Initial-Gene_refGene
Caption: Supplementary InformationSupplementary_Dataset_3
Genes (264): PKHD1L1, GALNT17, CARMIL3, KRAS, HEATR4, LTK, ZNF107, ATAD5, TTF2, HHLA1, ABHD6, NBPF4, CAPN12, TYW1B, GTPBP1, ADGB, MYH1, SULT1A1, CNOT4, MYH9, SOWAHC, EFR3A, MYOCD, F2, PIK3AP1, ZNF527, SORT1, GATA5, LRRIQ3, ANKRD33, ZDHHC18, NECAP2, LTB4R, BCAP31, TLR7, SCAF4, SPATA31C2, KIF6, PRR12, INTS4, CELA3B, ECEL1, MYOF, ERBIN, PPP1R11, TERF2IP, DAGLA, LTBP3, RALGAPB, PRPF40A, MAOA, ZNF598, CELA2A, PCDH17, ABCA5, SUGCT, HLA-B, KRTAP4-1, PRR14, VCAN, DSCAM, WDR1, MAGEA8, CDHR5, H2AC12, SLC4A3, NRROS, COL6A3, AHCYL1, CES1, ARHGEF9, OR7C2, OGFR, GPR158, ANGPT4, CILP2, NR1I3, SMPD4, JUNB, GRM1, UNC5B, WDFY4, TMEM201, APOB, IGSF10, NOTCH4, HOXC12, MTUS1, NXPE1, PSG7, VIT, TRIM33, SRCAP, OR5B3, SPTBN4, LMTK1, FRMPD4, PRKAB1, SYNE3, SNAP91, TSPEAR, TMLHE, KRTAP4-7, MGAT4A, ACSF2, KIF3C, CLK2, CEP85L, OR4K15, DLEC1, HS3ST3B1, CACNA1A, FIGNL1, LAMC2, SCN11A, NPY, ZFAND2B, MN1, NUDT10, UNC13C, DYTN, C4BPA, RPL21, TMEM214, MET, TRIM42, GABRE, CHRM2, FAT1, ABCD1, PAGE4, SLC9A4, NUTM2G, TBL1X, RYR1, WWC2, TEX11, SOX8, ZNF518B, QRFPR, RAB11FIP1, NTMT2, S100PBP, CSMD3, OR5D14, BOD1L1, PCNT, CDKAL1, GPRIN2, SRRM2, TUBA3D, PSMD13, SERPINE1, LRRK1, FLNB, PSAPL1, TPR, PGR, CCT8L2, ARID2, RAF1, ZNF616, PUM3, C1orf146, TMPRSS15, CIT, DCHS2, MAGEC1, CRNN, APOBR, SSBP2, ATRX, CASP12, CD24, OR51T1, CFAP69, CENPE, ABCA10, EGF, ODAD3, ETHE1, HS3ST3A1, PZP, OTOP1, FYB1, USP18, ADGRG7, DNAH9, SON, OR10G3, OR6C70, FAM81B, NTN1, RFX7, TP53, PRB1, COQ8B, FBH1, TAAR8, ZNF280D, ASPSCR1, KIAA0513, DENND2D, KDM5A, ADAM19, RAP1GAP2, BCLAF1, CAND2, IL1R1, TRIM52, ZNF628, MAD1L1, RAI14, PLXNA4, SPINK7, TSHZ3, INPPL1, OR10V1, DDR1, HDHD5, LOXL4, TJP3, RACGAP1, FGF9, TEAD3, GMNC, NUP188, RFPL1, TBX2, ALOX15, CDC16, ZNF485, ENTREP1, OVOL2, CCDC91, PRDM5, GP2, CDH7, FAM47C, NLGN4X, LCA5L, MYH14, LYVE1, HGSNAT, GPC3, BDP1, IRF2BPL, ANK2, NPTN, RASAL3, DLC1, GZMH, TMEM131, SORBS2, BRAF, BRIX1, TFAP2C, IDH1, CNNM2, FLG, FMN1, HLA-C, HTRA1, CCNC

Column: srep04482-s4.xls-GBM_Primary_Yost-Gene_refGene
Caption: Supplementary InformationSupplementary_Dataset_3
Genes (333): ADAMTS12, EEF1A1, SIRAL2, PLIN4, EMC1, S100A7A, THBS1, OR10J5, ACAN, PLAUR, CLEC17A, ARHGAP5, TAOK3, ABCB5, NCOA1, SPATA19, MYO9B, EIF5B, TCAF2, CTBP2, LAPTM4A, ANKRD18B, DCLRE1A, TTLL4, PCDHGB2, NRAS, ATP6V0A4, CAD, OBSCN, VCX, CYFIP2, SPTBN4, CPXM1, RYR2, ZFP64, HRNR, ZNF730, SI, RPL10L, ZNF705B, GPR50, OR4L1, HK1, OR1A1, CA6, PABPC1L, SPTA1, AHNAK2, HLA-DPB1, TMC8, GGTLC1, OR2W3, SSPN, ZDBF2, UNC13A, PKNOX1, CLDN6, DDX4, ARHGEF19, SEMA4D, AGAP5, SEMG2, POTEC, ACTL7A, KRT6C, WNT16, GNAS, IL16, ESR1, NOL6, MSR1, SCIN, RASA4B, BMS1, PHLDB3, USP40, ZHX3, AKNA, PADI6, CRAT, SMURF2, LAMA1, KCNK17, ANKRD30B, GOLGA8M, WDR48, MUC16, NUTM2B, TACR3, SF3B1, KCTD19, MUC5B, PLXDC2, SLCO2B1, C6, COL4A5, SIRPA, BCOR, MIIP, AGAP4, HIF3A, TRIM28, NCKAP5, PLB1, AHRR, NEGR1, SNTB1, TAF6, IQCN, SUPT7L, PTEN, HS3ST3A1, CST2, AGAP9, ABCC3, DNAJC1, JAKMIP3, OR4N2, PDE9A, CYP46A1, GRK6, KRIT1, CYP4X1, CNTN6, PRRC2A, PCDH11X, EBAG9, ALK, PZP, FER1L6, IGSF3, STRA6, OVCH2, CYP2D6, NEB, GALNT5, RPL37A, SLC24A4, NTRK3, GABRR2, TTLL13, HSF2, C16orf89, TEKT4, TAF1B, LRRC37A, LRRFIP1, OR1E1, OR2T1, STIM1, PXK, CCR2, ABCD4, ALPK1, CPNE8, PRICKLE1, ALX1, RFTN2, SHLD2, GGT5, EGFR, PCDH11Y, MAML1, CTAGE9, TEX44, KRTAP12-2, RET, BAG6, PLEKHG4B, SHMT2, ALPK2, PRAMEF22, DNAH6, AGRN, PRAMEF13, FMNL3, PRG4, INMT, IFNLR1, LYSMD4, HIVEP3, PABPC3, MC2R, MARCO, SERINC5, NUP88, AOC2, ZNF619, CCL22, SYNPO2L, AFAP1L1, TMEM120B, OR2T12, NUP210L, CREBBP, ZNF366, CFI, FAT4, STX11, GPR26, GOLGA6C, SLC6A3, GOLGA8R, GABRA6, WDR37, OR2L8, GTF2IRD2, OAS3, SUCLA2, OR4F5, ABCA3, POFUT3, TRRAP, DCHS2, GPR32, OR8H2, ZNF569, DOCK11, USP9Y, ZNF618, CD209, SERPINA3, GGT1, EFCAB6, MDGA1, TRIML2, TNS4, BRF1, LMOD3, TG, PSMA8, SNX15, KIF4B, PLEKHG4, CD109, SCN9A, COL15A1, AMHR2, FLG, KRTAP10-12, KIF2B, PCNT, MUC12, TRIP11, PRKAA2, PSTPIP2, SAXO1, TTN, F9, KLHL14, EPB41L1, FOXD4L3, MCTP2, UBR4, MAN2B2, SNTG2, GIMAP6, NBEAL1, PRSS3, OXER1, TP53, MRGPRX3, HAGH, PTPN14, LSG1, CNN2, CXCR1, SYNPO2, GOLGA8B, MUC4, ACTA1, FAM86B2, PRB2, KRT32, ASXL3, ARHGAP35, MST1, QKI, GASK1A, MBIP, PCDHB10, GRIK4, APOBEC3F, RIMS1, EIF4G2, BMP8A, AMDHD1, PARP4, KNTC1, ARHGEF18, SPTLC3, ADGRV1, USP36, F10, POLE, DAZ2, RGL4, WFDC6, HFM1, EGR1, SYN3, IRAK4, PCDHGA4, SPATA31E1, MUC17, GEMIN4, SYCP1, FLOT2, SLC38A1, ACSM2A, TLR3, OR52A5, FOXD4, ARMC5, BTBD6, CSMD2, TUBB4B, NAA15, SVIL, HEPACAM2, KCNG4, BCL2, ATP4A, HSPG2, KIR2DL3, PPP1R26, RDH12, BTBD19, ZNF792, BCL6, DNAH17, BLTP3B, RPL21
